Source: Rummagene, which extracts columns of genes from supplementary tables. Genes are given as human symbols even where the study used another organism, and not in the table's order.

Genes (32): ALB ALDOA ANK1 APOA2 C3 CA2 CALM3 CARHSP1 CD44 CFB CFL1 CRYAB EIF1AY FKBP1A GAP43 H2BC17 HNRNPA2B1 HNRNPM MAPK1IP1L MYO7A NEFM PEA15 PFN1 PGK1 PTRHD1 RAD23B RPL14 RTN4 SARDH SPP1 SPTB TPI1
Column: ijms-26-06055.nxml-Table_1-Gene_Name

Genes (46): ACTB ANXA1 APOA1 APOC3 AQP4 BLVRB CAPN1 CIRBP DPYSL2 EEF1A1 FGA FGB GAPDH GFAP GLUL GYPA GYPC H1-0 H1-2 H1-3 H1-4 H1-5 HBB HMGN2 HMGN3 INA MAP2 MAP4 MARCKS MBP MIF NDP NDRG2 PKM RAD23A RPL19 RPL29 RPL34 S100A4 STMN1 TMSB10 TMSB4X TTR TUBA1B VAT1 VIM
Column: ijms-26-06055.nxml-Table_2-Gene_Name

Genes (17): AK4 GRINA H2BK1 HMGA1 HNRNPU HSPE1 LDHB NES NRGN PRDX2 RPL24 RPL7A RPS17 SYN1 SYN2 TPD52 TUBB
Column: ijms-26-06055.nxml-Table_3-Gene_Name

Genes (7): APOE H3C1 HMGN4 HP1BP3 MTG2 SEPTIN8 TUBA1C
Column: ijms-26-06055.nxml-Table_4-Gene_Name

Genes (14): ACTG1 COX6B1 EIF4H H3-5 HBD MAPT PKLR RPS14 SLC1A2 SLC4A1 SPTA1 TUBB2A VAMP3 VTN
Column: ijms-26-06055.nxml-Table_5-Gene_Name

Paper: PMC12249807
